Paper: PMC12218443
Source: Rummagene, which extracts columns of genes from supplementary tables. Genes are given as human symbols even where the study used another organism, and not in the table's order.

Column: KONI_A_2521396_SM1948.xlsx-DEGS_NSCLC_FIG1-gene
Genes (353): TXN BCL2A1 RNASE2 IER3 RNF144B TSPO RPL41 ASPH TENT5A CD63 HCST MT-ATP8 RPL7A HERC5 HMGB2 EIF2AK2 PPIF RPS16 RPL19 GBP1 RPS3A ZCCHC2 TAGAP ZC3HAV1 RPLP0 RPL32 TAP1 PFKFB3 HLA-DRA PTMA TRIM22 STX11 RPL18 BCL3 PYGL FRAT2 IL18RAP IL2RG IRF7 SMAP2 PRKCD ANXA1 DDX60L CCL3L1 ISG20 CYBB RPS28 MSRB1 RPL10A CFLAR GSTP1 TLR4 FCER1G SLPI PLSCR1 RPS5 SLC11A1 SAMHD1 TUBA1B IRF1 APMAP RPL28 CPPED1 RPS3 DSC2 ETS2 SLC2A3 RPS27 CDC42EP3 RPS11 RPL31 RPS2 ARHGDIA IFIT1 IGSF6 NUCB2 MT-ND5 RPS6 PHF11 RFLNB APOBEC3A RPL14 MX1 LCN2 EHD1 PGD TPM4 TAP2 USP10 RPL22 GRN SAMD9 RPL13 ITPRIP CEACAM8 RIPOR2 RPL11 HMGN2 CCL4L2 SHISA5 ANP32B TYMP ANXA3 SP100 ZC3H12A FRMD4B NUB1 PHACTR1 PARP9 TRIR RNF19B TOMM7 IL1RN MT-ATP6 NBN TSC22D3 CPNE3 EMB PSME1 IRF2BP2 SECTM1 DEFA3 IFI6 RPL34 ZFP36L2 IFI16 ATP5MC2 LCP2 VIM TNFSF13B IFITM3 FGR CD44 OLFM4 RPL29 CCL3 AIF1 CCR1 CKAP4 RPS26 IL4R RPL23 FFAR2 MT-CO1 RPL6 RPL7 STAT1 GBP2 PRTN3 IRS2 SLC31A2 NINJ1 EEF1A1 SMCHD1 MAPKAPK2 PKM CD24 CAMP CD83 IFNGR2 RALB MT-CO2 PSMB9 MS4A3 RPL8 TPP1 AZU1 RPS24 RPS19 GBP5 RPS29 RPL39 PIM3 CLEC2B LILRA5 JDP2 RPL15 TCN1 RPSA TMEM123 FKBP5 RILPL2 LYZ RPS13 FCN1 FAM107B SAMD9L RSAD2 UGCG PLAU RPS20 ACTG1 PLK3 EEF1B2 CST7 TXNIP PER1 AZIN1 PPIA HP ACTR3 RPS14 ZNF281 PI3 MME PARP14 ELANE RPS21 ISG15 IFNGR1 CALM2 NKG7 RPL10 PLP2 LDHA MMP8 PLEK S100P STAT2 NDUFS5 SLC15A3 RPS8 CHMP4B RPL27 RPS25 ACSL1 RPL21 DEFA4 RPL9 NAP1L1 MMP9 NFKBID PML HELZ2 SERF2 RPL5 PTGS2 TNFAIP2 SIGLEC10 RPL30 RNASE3 RPS15A RPS18 RPL38 GRINA SP110 BPI IRAK3 HSH2D LTF MT-ND3 RPLP1 ALPL FCGR3B CXCR4 ENO1 CD55 ADGRE2 RPL26 STOM IFIT2 GAPDH CSGALNACT2 YBX1 RPS7 GPI CARD16 BAZ1A HIF1A SAMSN1 ATP5MF DYSF CCND3 APOL6 RPL4 ADAR RPL23A IVNS1ABP XAF1 RPL12 RPS23 GAS7 IL1R2 PROK2 RPL3 MARCKS PAG1 TNFSF10 PLAUR RPS27A RACK1 CHI3L1 TNFAIP3 CEBPD CCL4 RPL35A GBP4 CEACAM6 PGLYRP1 S100A12 RNF213 HDGF RPL13A RPL37 MX2 RGCC N4BP1 NAPA MT-CYB SERPINB1 CD74 ICAM1 RPLP2 IL1B RETN CIRSR HMGN1 IFIT3 ETF1 RPL27A KLF6 RIGI PLAC8 RPL35 MPO CSRNP1 QPCT TLR2 CDA HNRNPA1 S100A6 VSIR UBE2L6 RAP1B PADI4 NMI RPL18A APOL2 PHC2 RPL37A VAMP8 FYB1 NFKBIZ HSP90B1 RPL36 SLA RPS12 DUT RPS4X CLEC4E RPS15 FOSL2 ADGRE5

Column: KONI_A_2521396_SM1948.xlsx-DEGS_TAN_FIG2-gene
Genes (657): GNG2 CD82 UPP1 ZNF292 ANXA3 NAPA PPIF RPS16 NDRG1 IFI44 OAZ1 CLEC7A SHISA5 RHOH QPCT DYNLT1 PLK3 PRKCB FGL2 SELENOK APLP2 HEBP2 TRIM25 IL18BP RAB20 COTL1 ABTB1 BCL3 STK17B UBN1 ALPL SPHK1 ARPC3 GAPDH ARPC2 TXNRD1 PLAU TAP1 TNFRSF14 CD83 HIF1A ATP6V1G1 GCA PTEN FMNL1 RPL8 HCK GRINA EIF4G2 ADAM19 NFKBIA XPO6 JUN WAS ANXA5 DAPP1 SQSTM1 ROCK1 CLEC2B TREM1 TLN1 IER2 EEF1A1 N4BP2 GBP4 FAM107B LGALS9 MCL1 CLCN7 MLF2 IFI44L PTAFR SLC2A3 MIDN NCOA4 MMP9 CHMP5 RXRA LILRB2 TNFAIP2 MYL12B CXCR4 BST1 FCGR3B SERPINB1 ABCA1 ADAR TUBA4A MSRB1 HSPA1A POLR2A ZNF106 CALM1 HERC5 NIN PLEKHB2 CORO1A CR1 CDA HNRNPC SPI1 PROK2 NCF4 CD44 CHMP2B RPL35A IFIT3 LITAF RPS28 CD14 GMFG GLIPR1 GNG10 SHFL RFLNB GNPDA1 EIF5 APMAP DDX60L PCBP1 GABARAP DDX60 LY6E NINJ1 LYZ WDR26 EML4 MX1 TALDO1 CASP4 LAMTOR5 HLA-DRA SERPING1 CTSD PDE4B GUK1 CCPG1 H2AC19 IFI6 IL1A IRF2 MYO1F CSRNP1 DDIT3 ATP6V1C1 CLEC4A PTBP3 TMSB10 YWHAZ RBCK1 SKAP2 PHF11 FAU TNFSF14 UBE2L6 REEP5 CXCL2 TSPO CCL3 RPL28 CCNI STAT1 NR4A3 VMP1 CSGALNACT2 PI3 FKBP8 RIPOR2 OLR1 PSAP MAP1LC3B EGR1 RGS2 NCF1 GBP2 S100A12 VIM JAML MX2 ENO1 GADD45B ARF1 LBR MSL1 MYH9 FCGR2A P4HA1 BHLHE40 IGF2R IRAK2 FUS ZFP36L1 RNF213 APOL2 LST1 CNN2 PARP14 PLPP3 ITGAX SLC16A3 PPP3CA CCR1 GLRX ANKRD12 TPI1 CARD16 RUBCNL CKLF IVNS1ABP PNPLA2 ADM RALB RAB7A H2AC6 LCP1 FCGR3A EVI2B MAPK14 ZC3HAV1 CMTM6 CD69 TP53I11 HSD17B11 TPM3 ASAP1 KLF10 CEP170 NBN CEBPD TMEM123 MNDA PCGF5 IRAK1 CCL3L1 CD63 GTF2I SP100 TAGAP SNX3 NFIL3 OAS1 C5AR1 CAPZA1 ZFP36L2 SORL1 CASP1 IL1RN WIPF1 PHACTR1 FGR CDC42 CAB39 PAG1 RPL10 MSN UBALD2 NPC2 MACROH2A1 ZBP1 WSB1 ZFP36 PLSCR1 GPR65 ARPC5 ARHGAP9 F5 IFIT2 RPL23 ACSL1 IL2RG CAP1 ACTR3 SECTM1 MGAM APBB1IP TPP1 R3HDM4 ISG15 ACTR2 CKAP4 JUNB SP140 C1orf162 ICAM3 RPS29 BAZ1A FPR1 CCNDBP1 TYMP FAM120A GNAI2 HCAR2 RNASET2 RASGRP4 PYGL PADI4 HELZ2 PRKAR1A CPPED1 RPS15 ISG20 PET100 HCLS1 NMI SAMHD1 ALOX5AP CIRSR CSF2RB XRN1 ELF1 GYG1 TGM2 SGK1 GPCPD1 MAP4K4 SLPI ELOB LGALS3 MMP25 TMX4 KATNBL1 DTX3L FAM8A1 CYBA SH3BGRL3 CLEC4E XAF1 PADI2 CCL4 MME GNAS PPP2R5A ZNF267 GBP5 YWHAB IL1R2 VNN2 APOL6 M6PR CRISPLD2 ANP32A IFRD1 TRANK1 CDKN1A CSTA MYL12A PTGS2 EIF4E3 FRMD4B CTDSP1 CMPK2 VEGFA CHSY1 DOK3 PARP9 SP110 ICAM1 RPL32 RNF24 ZYX RPL36 PLBD1 ARRB2 H3-3B FOSL2 TRIM38 RBP7 ATP11B HPCAL1 SMAP2 LAP3 MCEMP1 HMGB2 TPM4 LCP2 LMNB1 NUB1 IL6R SLC3A2 GBP1 SOCS3 IFIT5 RAB27A ZNFX1 RICTOR PICALM SH3KBP1 SPAG9 PTPRC PLP2 FCN1 MEGF9 PABPC1 MT2A CXCR2 CCRL2 TRIM22 CHMP4B ATP6V1B2 TANK PLXNC1 SLC44A2 LPGAT1 LIMS1 FOS COXFA4L3 ATP5F1E TNIP1 RAC1 HAPSTR1 CD74 CANX SLC25A13 CAPZB MAPK6 PPP1R12A B3GNT5 PTGER4 ANXA11 FFAR2 ADAM8 CLEC12A PITPNA LIMD2 TLR4 ETS2 RPS27 SAMD9L FKBP5 SAMD9 USP15 CD55 DHRS7 PFKFB3 PSMB9 ALOX5 CD48 GBE1 BOD1L1 NIBAN1 BIN2 S100A6 PBX2 MCTP2 TSEN34 KCNAB2 STAT2 TMBIM6 IFI16 MAPK1 MYD88 TXNIP NR4A2 MYL6 IL18RAP IRF1 S100A9 RPL18 LRRK2 MBD2 CXCL16 OGFRL1 LASP1 LPCAT1 PIK3AP1 RPS19 RGL4 OASL APOBEC3A FLNA LDHA LILRA5 TNFSF13B SELL DOCK8 WTAP PHF20L1 BRI3 PXN PGD TKT AFF4 YBX1 IFITM3 CXCL1 CD68 CST7 SMCHD1 IFI35 HSDL2 TNFAIP6 BST2 STK38 NSMAF ATP6V0C ACTN1 LYSMD2 OSM RASSF3 RBMS1 ZEB2 CD53 ARHGDIB SRPK1 MTARC1 SDCBP TMEM71 RIGI ITGB2 DRAP1 PSME1 GPSM3 GRN TXN USP10 LSP1 RSAD2 DUSP2 KPNB1 RNF10 LRP10 FBXL5 ORAI2 CCL4L2 CLEC4D OSBPL8 GNB2 DDIT4 PTPRE RPLP1 SIRPA CD300A IL1RAP GIMAP4 RNF13 CFL1 RNASEK TUBA1A MGLL ARG1 CYP4F3 S100P CYSTM1 NFKBIZ CREM DYSF LILRB3 PKM FKBP1A P2RY13 EIF2AK2 VASP IQGAP1 NT5C3A ARHGAP30 EPSTI1 NRBF2 S100A4 SEC14L1 PECAM1 IRF7 PIK3R5 YPEL3 NADK UBE2D3 ZCCHC2 SERTAD1 GLIPR2 PPP1R18 OAS2 MIF HCAR3 ERBIN BTG2 CXCR1 TAP2 PIK3CD RPS9 TRAFD1 H3-3A FLOT2 TNFAIP3 FYB1 IFIT1 PTMA TNFRSF1B HBEGF LYN HES4 CMTM2 EMB VSIR S100A8 GSTO1 ARID4B PFN1 IGSF6 SIRPB1 METTL9 RTN3 SAMSN1 CSTB FCER1G CAST IL17RA ASAH1 NABP1 RPL12 MGAT1 CMIP STAT5B RAC2 TRIB1 ATP6V1E1 ERO1A SCARF1 FLOT1 CDKN2D RPL41 IFITM1 RHOG CYBB ITGAM IL1B SYAP1 GPAT3 TAGLN2 CYTH4 HLA-DRB1 RNF149 LAMTOR4 OAS3 IFIH1 PLIN2 RPL31 TOM1 RALGDS HSH2D CTSS IER3 TNFSF10 IFI30 NCF2 CTSB GK MAFF PML LRRFIP1 SELPLG ADD3 RAB1A ACTG1 PRKDC FPR2 ATP6V1F BASP1 BNIP3L

Column: KONI_A_2521396_SM1948.xlsx-DEGs_NSCLC_c6_FIG3A-gene
Genes (262): FKBP1A PTGS2 MGAM FPR2 GPR160 ARG1 FBRS PPP1R15A MAP3K2 EEF1A1 GBP1 CYBB TNFAIP3 LDHA REL CR1 PFN1 IFRD1 ETS2 STX11 FCAR GRK6 HCAR3 SRPK1 RNF19B MAPKAPK2 IL4R RIOK3 PLAUR PLP2 IER5 METTL9 PRKCD SERP1 ARL5B KDM6B RILPL2 ITGAM NFKB2 MAPRE1 LILRA5 UBE2H TNFAIP6 ARHGDIA SULT1A1 DUSP2 ORM1 CKAP4 LMNB1 GNAS CD44 FCN1 JMJD6 PLBD1 PROK2 PNRC1 PHACTR1 CAMP TRIB1 MAPK14 GADD45B PLK3 NAPA HCAR2 S100P SERF2 C9orf72 VEGFA SNX18 ANPEP LIMK2 PPP4R2 QPCT CSTB GRN LCP2 IFNGR2 CST7 IL1R2 SELENOK VAPA CSTA ETF1 GPR65 TXN HMGB2 HNRNPA2B1 CCNL1 CDC42EP3 YWHAZ LYZ BASP1 BCL2A1 CXCL16 WSB1 ASAH1 CAP1 PNPLA2 BST1 FAM107B LPCAT1 KLF10 SLC15A3 S100A4 SUB1 SYNE1 TNIP1 CHD1 MCEMP1 WTAP DENND5A CAPG NFE2L2 SNX3 ZC3H12A PKM GABARAPL1 RFLNB CYFIP2 IL10RA RAB27A DYSF RGL4 PADI4 NQO2 NFKBIZ EIF1 PDE4B ARID3A MYL12A MARCKS GAPDH GNG2 CSGALNACT2 AZIN1 FOSL1 NABP1 ICAM1 FCER1G CARD16 CALM1 APLP2 ALPL TP53I11 SELL BRI3 ALOX5AP EMB ZNF267 MMP9 USP10 CLEC4D IRF2BP2 SKIL NINJ1 C1orf162 CD83 F5 C19orf38 ANP32A MAP2K3 SRSF2 COXFA4L3 IGSF6 FRMD4B NFKBIE ACSL1 MPP1 VIM YWHAB ENO1 CAST RTN4 SAMSN1 TSPO CRISPLD2 IL1B IVNS1ABP PIM2 CHMP4B TPM3 GSN MME LILRB2 POMP ID2 FOSL2 RYBP BCL3 PFKFB3 PNPLA8 KLF6 PLAU KIF1B CDA ARF4 CLEC4E DDIT4 IQSEC1 S100A12 PTPRE ACTG1 SLC7A5 TNFSF14 EHD1 PLEK NBN PGLYRP1 MTF1 CD63 MAPK6 ITPRIP HIP1 S100A6 HIF1A EGR3 RNF10 RNF144B GRINA IL1RN CSRNP1 PGD TPM4 ASAP1 NFKBID CYSTM1 ADD3 CD55 MXD1 MAP1LC3B CPD MBD2 PPIF CXCL2 OXSR1 EIF5A OSM WDR1 IRAK3 TAGAP LAMTOR5 ACTR3 NLRP3 MAP4K4 PPP1R15B CTSD TIMP2 ANXA3 GAPT AQP9 GYG1 RAB8B PIM3 TKT MAFF DHRS7 GOLGA7 APMAP N4BP1 IER3 RAB1A PYGL

Column: KONI_A_2521396_SM1948.xlsx-DEGs_TAN_c6_c8_FIG3A-gene
Genes (221): APLP2 ACTR3 LGALS3 RAC1 IRAK2 EEF1A1 RPL36 FAU FLOT1 CLEC4A ADM SLC3A2 MAPK6 SCARF1 UPP1 CLEC7A CAST PICALM DUSP2 TNFSF14 IL1RN SLC25A13 WSB1 TPM4 CREM NPC2 PABPC1 FPR2 TANK IVNS1ABP PLIN2 ZFP36 HES4 HCAR2 BNIP3L RPL18 PLK3 ERO1A EIF5 ARF1 ZEB2 FCGR2A KCNAB2 OLR1 IL1RAP FGR LYN EGR1 CCRL2 CDKN1A CD300A MAP1LC3B HCAR3 CD83 GPCPD1 TOM1 LCP2 IL2RG CSF2RB ATP6V1C1 RPL23 CSTB ZNF292 GAPDH RPS15 WTAP MGLL RPL32 ABCA1 RPS19 IER3 CEP170 RPL12 SLPI OSM RHOH PCBP1 KATNBL1 SIRPA RPS28 CHMP4B MGAT1 CASP4 ATP6V1G1 TNIP1 GBE1 IL18BP PSAP HPCAL1 PITPNA ETS2 CD69 PTMA GADD45B TNFRSF1B PI3 N4BP2 TPP1 CD74 RAB1A GK FLNA BRI3 ASAH1 LIMS1 RPS27 P4HA1 ZNF267 ARRB2 TXNRD1 H3-3A SERTAD1 CTSB ANKRD12 GNPDA1 CLCN7 CCR1 LDHA PAG1 CHMP2B TREM1 DDIT3 NSMAF SPHK1 NINJ1 CANX PPIF PLEKHB2 RPL8 RAB20 IL1B SLC2A3 POLR2A RPL35A NBN GUK1 HBEGF SQSTM1 CXCL1 BTG2 RPL41 PPP1R18 COXFA4L3 GRINA ITGAX CD14 AFF4 M6PR LPCAT1 CD53 CXCL2 MIF RPS16 ANXA5 PHF20L1 EML4 B3GNT5 CD63 PHACTR1 NDRG1 PFN1 H3-3B CXCL16 ERBIN PTGER4 CTSD RPS29 HLA-DRB1 CD68 FCER1G TNFRSF14 IFI30 CCL3L1 RPL10 TMBIM6 MAFF FOSL2 RAB7A ENO1 PLAU ATP6V1B2 SGK1 NCF2 CYSTM1 JUN RPL31 TPI1 TGM2 PLPP3 VEGFA CSRNP1 HIF1A YBX1 RNF13 CD48 CMTM6 SPAG9 RALGDS PTAFR PKM CD44 ATP6V1E1 RPLP1 IRAK1 HLA-DRA BHLHE40 FUS PIK3R5 GSTO1 CCL4 TNFAIP2 CCL3 SOCS3 KLF10 CD82 ATP6V1F HNRNPC ACTN1 IGSF6 CCL4L2 ICAM1

Column: KONI_A_2521396_SM1948.xlsx-NSCLC_c6_TAN_c6_c8_FIG3B-gene
Genes (59): IL1B ZNF267 MAP1LC3B ACTR3 IGSF6 CXCL16 OSM TNIP1 MAPK6 KLF10 ASAH1 PHACTR1 PLK3 CYSTM1 ETS2 APLP2 WSB1 FOSL2 COXFA4L3 CTSD NBN IL1RN BRI3 EEF1A1 GAPDH IER3 NINJ1 PFN1 WTAP TNFSF14 LCP2 IVNS1ABP CSTB CHMP4B FCER1G PLAU ENO1 CD63 TPM4 VEGFA CAST ICAM1 PPIF MAFF HCAR3 FPR2 GRINA LDHA CD44 CSRNP1 HIF1A HCAR2 CXCL2 CD83 PKM RAB1A LPCAT1 DUSP2 GADD45B

Column: KONI_A_2521396_SM1948.xlsx-TFs_NSCLC_c6_FIG4A-TF
Genes (247): IRF8 TFDP2 PTF1A VEZF1 TWIST2 KMT2B NRG1 REL FOS KLF12 GLI2 EGR1 APEX1 BMAL1 CXXC1 EP300 CEBPD SMAD3 NCOR2 ATF3 ELF1 CREB1 MEF2A TP53 ELK1 JUN NFKBIB CEBPG NFATC1 DLX3 EGR2 RBPJ SFPQ HOXB2 HSF1 HR HNF4A AR IRF5 ELF3 TFAP4 NR4A3 SPI1 MSX1 KLF5 ARNT IRF6 HDGF HMGA1 NRF1 ZKSCAN7 EBF3 LEF1 ESR1 NR1D1 PRDM1 MTA1 MYC DLX4 SIRT1 RUNX1 TP63 RELA THRB EHF STAT5B HOXD13 TEAD1 CEBPE HES1 HTATIP2 KAT5 SRSF2 KMT2A CUX1 STAT6 BTG2 FOSL1 ZEB1 ZNF350 KLF4 SRF PITX3 GTF3A HOXD3 SSRP1 HOXB13 KCNIP3 SKIL FOSB CREBBP ZEB2 PAX2 STAT3 DMAP1 HDAC3 TWIST1 NFAT5 PPARD TLX1 HDAC4 NKRF LMO2 RARB MYOG MBD1 NR5A2 MAFK TFDP3 XBP1 DNMT1 TEAD4 SREBF2 ETV3 PGR ESRRB PARK7 NCOR1 SOX2 ZNF335 OVOL1 CEBPA JDP2 KDM5A DLX1 SATB2 GATA4 FOXN1 NEUROG1 ZNF217 ZNF354C TFAP2A MXI1 HOXD1 STAT5A CDX1 EPAS1 MBD2 NFKB1 SATB1 FOXE1 ARID3A NR1I3 CTCF HOXA7 HDAC1 ATF2 PPARA TCF7 BARX2 CTNNB1 ETV5 NFATC4 SOX9 MAFA CEBPB FOSL2 EZH2 TBP ETV7 BACH1 MNT SP1 ETV4 ETS2 CLOCK SNAI1 SP4 ETS1 RXRB SP3 ETV1 MZF1 GATA6 TFE3 PAX9 E2F1 IRF4 NOTCH1 ZGLP1 NR1I2 SP7 THAP11 E2F7 IRX1 NFE2L2 ZGPAT PLAG1 NR2F6 PAX8 NR2C2 VDR FLI1 ATF6 HOXA1 FOXM1 NFATC2 MAZ HIF1A SNAI2 FOXP2 STAT4 RB1 SPIC KAT7 HBP1 DDIT3 TBPL1 GABPA RUNX2 NR3C2 DOT1L MEF2D NEUROD6 RELB ZHX2 NFKB2 ATF1 MYOD1 TCF4 ELK3 YAP1 RXRA TCF7L2 ONECUT1 ID1 AHR YY1 ATF4 PBX1 ARID4A EGR4 SPIB NKX3-1 IRF1 CREB3 PAX5 YBX3 GATA1 BCL6 ESRRA PDX1 JUND HNF1B LITAF TFAP2B ASCL1

Column: KONI_A_2521396_SM1948.xlsx-TFs_TAN_FIG4A-TF
Genes (241): FLI1 STAT6 ATF6 HLX ID1 IRF5 SOX6 BRD4 EGR2 KDM2A APEX1 TCF4 MYC GTF3A PPARD EPAS1 SALL1 PGR NUPR1 SMAD1 BCL3 IRF7 ELF4 ZNF804A BMAL2 E2F7 SALL2 ZFPM1 RFXAP EGR3 FOXH1 IRF6 CTCF PLAGL1 EOMES CEBPZ DMAP1 THRB POU4F1 ZNF354C GATA6 NCOR2 MAFK HOXD3 TFAP2A HMGB2 SP3 CREB5 GBX2 MEF2D STAT5A TFDP1 ZNF91 PPARG POU5F1 CREB1 RARB ELF1 HSF4 FOXA2 PAX5 BMAL1 HR ESRRG POU3F1 LMX1B HDGF ETV1 POU2F3 E2F3 TWIST1 ZGPAT NR1H3 FOS SMAD3 HOXB13 PARK7 XBP1 MAF NCOA3 ASCL2 ETV6 KLF10 ID3 HAND1 BRCA1 KLF5 RXRA TFE3 DDIT3 BACH1 NR1H2 REL WT1 MEOX2 NFATC2 MECP2 MTA1 PEG3 TSC22D1 ZIC1 NCOA1 ETV5 TBX15 CIITA ID2 THAP11 NFKB1 E4F1 FOSB NPM1 TLX1 FHL2 MTF1 ARID3A TCF3 OLIG2 SMAD2 ESRRB TTF1 DLX4 PBX2 KAT6A HOXD1 SP4 HNF1B NR5A2 CREB3 ZFHX3 KAT7 FEZF1 YBX1 GATA2 NEUROD1 MEF2B PLAG1 KAT6B AIRE TEAD1 MXI1 SOX11 ETV4 PPARGC1A TBPL1 FOXQ1 KDM5A CLOCK ABL1 RXRB NKX3-1 JUN ATF3 HLF LHX2 NFIB NANOG NOTCH1 SP1 E2F2 RARA EGR1 KMT2A ETS2 TBP TFAP2B VDR NKX2-1 CUX1 KLF7 ESRRA LITAF NR2C1 TEF E2F4 LRRFIP1 FOXC2 NR2F2 NKX2-2 STAT5B ZBED1 PBRM1 NEUROD6 SNAI1 HINFP NFE2L2 PAX8 NRF1 ARNT NR2F1 TCF7L2 PBX1 KAT5 MEOX1 RELB TBX6 DNMT3A NFATC4 MAZ HIF1A SP7 MEF2C TFDP3 EP300 NR5A1 KLF6 PREB BHLHA15 ETV7 USF1 NR2C2 FOXC1 AR TBXT ATF2 TBX21 MYF5 SNAI2 HOXB9 NR1H4 TFAP4 PPARA MBD2 NOTO TAF1 SSRP1 FOXL2 VENTX KLF9 PHF20 SATB2 MAFA OVOL1 MEF2A TEAD4 PRRX1 GATA3 ZNF350 FOXD3 ESR1 RELA CEBPD

Column: KONI_A_2521396_SM1948.xlsx-TFs_NSCLC_c6_TAN_FIG4B-FOS
Genes (120): ETV1 TFAP4 ATF3 NRF1 MAFA TFAP2B FOSB ATF6 NOTCH1 ESRRB MYC NFATC4 NFATC2 HNF1B ATF2 NR5A2 CTCF E2F7 EGR2 TBPL1 BMAL1 RELB NKX3-1 ZGPAT TFDP3 ARNT GTF3A PAX8 AR TEAD4 KLF5 NEUROD6 EGR1 PPARA DMAP1 HIF1A MEF2A SNAI2 IRF6 STAT6 TFE3 TLX1 CREB3 TFAP2A THAP11 THRB REL STAT5B MXI1 TEAD1 SNAI1 CEBPD APEX1 EP300 XBP1 KAT5 JUN HOXD3 DLX4 NFE2L2 BACH1 MBD2 PAX5 LITAF CLOCK HDGF ELF1 RXRA MAZ CREB1 PLAG1 PARK7 MTA1 ETV5 ZNF350 RXRB DDIT3 PGR ESRRA SP7 IRF5 MEF2D SP4 MAFK STAT5A TBP TWIST1 TCF4 EPAS1 PPARD ZNF354C SMAD3 ETV4 ETV7 OVOL1 ESR1 SP1 NCOR2 RARB SATB2 NR2C2 TCF7L2 SP3 GATA6 HR RELA HOXD1 ID1 HOXB13 ARID3A CUX1 FLI1 ETS2 KAT7 NFKB1 KMT2A KDM5A PBX1 SSRP1 VDR

Column: KONI_A_2521396_SM1948.xlsx-DEGs_GD_FIG6-gene
Genes (1311): RPS28 FKBP5 ARPC3 DEDD2 LGALS8 ARFGAP3 TMEM167A SULT1B1 YIPF3 LRRFIP2 RAB5IF SLA KIDINS220 TAP1 ZC3H15 HSP90AA1 ARF4 ZNF106 RNF144B VSTM1 AGTRAP DICER1 DOCK8 RGS18 RNF11 RPS8 PNPLA2 EMILIN2 CD14 CTSD ATP6V0D1 NR3C1 ACTG1 KIAA0930 DDX3X CHP1 ZCCHC2 ZDHHC20 PRKAR1A SIGLEC14 PSTPIP2 HTATIP2 RPL21 MOSPD2 PRDX3 CD48 TLR5 EEF1A1 SNX27 TRMT6 ACP3 EEF1B2 NUCB1 JMJD6 TNFAIP8 NRBP1 SLC26A8 KLHL2 COPB2 FCGR3B ARL5B PADI2 TP53I11 EIF4G2 NAPA EIF5A PLB1 MIDN FLII GLIPR1 CD63 NFKBIZ STAT5B ASPH FUT7 CDC50A PGS1 H2AZ1 SDF2 NARF PAIP2 LYZ AP1M1 CERT1 ATP5PD PPP6C ATP5MF LSM6 CALM1 ZC3H12A ADD3 KLF10 RPL39 TPP1 CSGALNACT2 SUMO3 SLC6A6 IL1B DHRS13 GPR65 ZYG11B TMEM120A SNX3 TRAM1 DNAJC13 NLRC5 GSTK1 ZNF655 ALDH2 LGALS3 LMAN2 RPL3 HCFC1R1 WASF2 TNFAIP2 FRAT2 B4GALT1 SELENOT MMP8 ARID1A TSEN34 SLC2A3 DYSF GLRX TET2 CCDC28A ARGLU1 RPL12 BRI3 RPS6KA1 CHPT1 STX10 OLFM4 C3AR1 REEP5 ADAR SEPHS2 C1orf162 YIPF1 NEDD8 P2RY13 EAPP SRSF9 LIN7A MGRN1 DBNL HSH2D BIN2 BPI RPS11 PYCARD MT-CO1 TMEM127 LDLR RPLP2 DNTTIP2 HSDL2 RPS7 CASP4 RPS2 PHF20L1 CD177 GNAS NECAB1 JAK2 CLK1 YWHAH PDCD10 NUCB2 HNRNPH2 RNF24 GPR84 FGD4 RNASE3 CSTB GLTP POR VEZF1 HSPA5 PPP4C TBCA UBE2H ANXA11 PPIG OAZ2 MIA2 TRAPPC1 GTPBP1 CDC42EP3 NCKAP1L CD24 RAB8B PCYT1A SRPK1 TADA3 MS4A6A IRAK3 ZNF281 NQO2 RPL31 FAR1 OGDH SKAP2 LTF PFKFB2 RNF7 UBE2F KPNA1 CLEC2B SERINC3 MCEMP1 SIGLEC9 SAMSN1 STIM1 SPCS3 RSBN1 GYG1 CEMIP2 LPCAT3 ORM1 ATP11A AP1S2 TXNL1 IQSEC1 MBD2 PRDX5 HPS1 PPP4R2 SLC30A1 CORO1A LRRC4 DNAJC3 COX6C ARID3A FHIP2A ARF3 GPAA1 CLIP1 BLOC1S6 SEC11A CSNK1D PGK1 ATXN1 RAB20 ANKRD55 GSR BCL2L1 ABHD2 RPLP1 CYB5R4 C11orf58 PLXNC1 MTARC1 FAM107B CTSA SERBP1 RAB1B ATP2B1 ARPC1B ERGIC2 MKNK1 SPATA13 MARK3 RPL22 XRN2 PPP3R1 C2orf68 ASB8 HSP90B1 GNG2 MACF1 CDC42SE2 CCL3 CDKN1B EIF2S2 TLR8 GNA13 SH3GLB1 ZDHHC17 RPL23A RPS9 S1PR4 PLIN3 NPL LAMTOR1 CHST2 ACAP1 SCAF11 SEL1L3 MT1X CCL4 EIF5 ANXA1 POU2F2 B4GALT5 OAT GALNT1 STX1A CAST ARPC5L ACTN4 HMGB1 ORMDL2 RPS27 UBE2B RPS23 ARHGAP30 RRAGC CKLF RPL11 SMIM14 ATP2B4 TNF HPCAL1 SMIM12 PSMD6 TLR4 PREX1 GRPEL1 PLAUR CEACAM6 DDAH2 PRKCB HBP1 ILK SEPTIN7 ST3GAL2 MFSD1 IVNS1ABP COPB1 RAB31 CKAP4 NFE2L2 SRA1 CD83 CDADC1 CHMP2B FOLR3 FAM20A CNN2 RPL35A WDTC1 TOR1A LPGAT1 EP300 PNISR CAP1 SRRM2 G6PD MTF1 ITGAM NT5C2 PIP4P2 RPL41 SRP14 MAU2 PADI4 IDI1 HK2 SLC9D1 ZBTB44 NAIP ASAP1 NUP214 PRAM1 ZBTB7A ATP5MJ HMGB2 MFN2 RP2 RALGAPA2 THOC5 DDX39B CD58 PILRA DEDD RPL28 AGTPBP1 UBE2D1 PCMT1 RAE1 CYFIP2 IFIT3 MKRN1 MT-ND4L LMTK2 ZNF267 RAB32 TSPAN2 RPL14 HIP1 GNG5 MS4A4A UBQLN2 CMTM3 DNAJA1 AGO4 TRANK1 HNRNPD NCSTN MAPKAPK2 LCP2 IRF2BP2 RAB11B CBX4 DENND5A GRN PGM1 HADHB AP3B1 RPL18A ALPL NABP1 ROPN1L IPMK SP110 TMUB2 PHYKPL RPL19 TCF7L2 RPS6 SF3B1 FOXO3 TOR1AIP1 PNP CD44 CHMP4B FES PPP2R5A KMT5A CDV3 HNRNPK LRPAP1 MAP3K1 DHRS7 RASGRP2 RPS3 NLRP12 KDM7A RIT1 TRIM22 ENO1 ADAM19 SSH2 TKT IL1R2 CLIC1 CASP5 EXOC6 HNRNPA3 EGR1 TENT2 GOLGA7 BACH1 OSTF1 TMOD3 MSRB1 TSNAX LIMK2 OPLAH CCDC69 ACTR1A CPNE3 PGLYRP1 CBX3 XBP1 FLOT2 IL18R1 RNF149 SH3BP5 GPR160 TBCB KCMF1 MAPK1 STAT1 ASAH1 FCER1G NCOR1 ACTR2 DNM2 PNRC1 CYB5R3 RESF1 SUSD6 CCND3 CARD19 DR1 ARLN NLRC4 CYSTM1 DDIT3 ENTPD1 MID1IP1 STMP1 ARID4A SEC22B HSPA1A GDE1 RTN3 RAB14 FFAR2 LDHA SEMA4A ARG1 GOLPH3 FXYD5 TMEM165 MTMR3 DAZAP2 TSPAN14 ATP11B RBL2 OSCAR RETN PAK1 DDX60L ZDHHC3 APP GNB2 HPSE ACSL4 FAM53C RPS15 KLF6 NOL7 CHIC2 CGGBP1 IL18RAP SPTSSA RPL37A ACER3 PLSCR1 TXNDC17 CITED2 RIOK3 SLC16A6 WAC RPL15 KCNAB2 SELL RGL4 ANP32B LAMP2 DUSP2 GBP2 CTDSP1 SLC25A28 MOSPD3 MACROH2A1 CD55 MSRA CR1 MICU1 ATP6V1F BCL6 RBX1 SULT1A1 SELPLG SYNE1 VAPA WDR1 RPS20 MAX ARHGEF6 ACOX1 RACK1 RABAC1 SSU72 VNN1 TGFB1 MBNL1 ATXN7L3 MAP7D1 FBXO9 STXBP3 TMEM131L RNF10 MGAM RPS27A DECR1 ACTN1 TPST2 SLC22A4 DEFA4 SESN2 ICAM1 DOK3 CLEC4E MYL6 SEC62 TMEM131 STK10 SQOR PSME1 ADCY3 RNF19B ME2 PTPN12 IMPA2 CD164 UQCRFS1 VOPP1 ARL8A SGSH CDA WDR45 SLC37A3 MMP9 EMB ADGRE2 HMGN1 SUB1 SLPI RPL36 RPL29 GABARAPL2 TXN STAG2 PJA2 POMP FRMD4B TCN1 TOLLIP PRKACA JAK3 YWHAZ FGL2 CDK5RAP2 SUCLG1 GSTP1 SUMO1 TGFA PPM1M CYBC1 MLLT1 RHOT1 REST SIGLEC10 PXK DEF6 AKAP13 PLP2 LAMP1 TPT1 STX7 PSMD7 MSL3 CD93 ZNF207 ZNF24 JPT1 DSE FNDC3B GK CRISPLD2 LMNB1 ZDHHC18 RPL5 ISG15 LPCAT2 DRAM1 LTB4R GADD45A UBALD2 RAB5C CD37 SMPDL3A NDUFB3 RIN3 GLT1D1 RRAGA SCYL2 SPTLC2 ATG3 PFKFB3 SCPEP1 RSAD2 KCNJ15 FCN1 PAG1 TALDO1 GHITM USP3 GALNT14 AKIRIN2 MX2 CTNNB1 GSN CDC123 RAB18 RBM47 PHF12 LACTB INPP5D PPIF KMT2E PSPC1 SPOPL PLAC8 RBM38 MOB1A RHOG SLC40A1 RSL24D1 PPP4R3B BHLHE40 IFI16 HHEX YBX1 ANXA3 HP BCKDK PROK2 TMEM33 ORAI2 IDNK LTAP1 APOL6 ARHGEF1 UBXN4 IL2RG NADK ZNF467 GGNBP2 MAP4K4 AZIN1 ABI1 SAP18 UBE2G1 UQCRB DGKA PPIA GDI2 TESC FERMT3 CYP1B1 DEFA3 FMNL1 APBB1IP CCNL1 LAIR1 RPL23 FNBP1 LBR CTSC PNPLA8 SIRPA PHOSPHO1 MBOAT2 RALB SNX1 TNFRSF1A IFNGR2 SYNE2 PAK2 CLEC4D RPL26 TMEM183A TRIR TRIM8 ATP6V1C1 LENG8 SASH3 MYH9 GSTO1 BLTP3B TNFSF13B PIK3R1 TRA2B RNF130 TMEM91 SLCO4C1 VAMP8 MYL12A MS4A3 RAB27A ATP6AP2 GPR27 STAT3 PRKAR2A SRP9 RAP2C EIF1B TAX1BP1 ANKRD13A MMP25 SOS2 MICAL1 CYBB HSD17B11 DYNC1LI2 EIF2AK2 UBE2K MOB3A S100A6 PSMC1 ANKRD22 MAPRE1 ETF1 CAPG UPP1 RNF44 ROCK1 FHIP1B PPT1 ARPC5 PFN1 LGALS1 PIK3AP1 RAD23B SDCBP PPP1R3D RAB1A FEM1C MMADHC KIF1B SRI CYB5R1 TGOLN2 VNN2 TPM4 TRABD PPP2R5C EIF4G3 MEFV RPS25 MAP3K2 GRK2 CD82 KRAS FCAR CYTH4 MARCHF7 ZDHHC7 ETS2 XPO6 PCNX1 WIPI1 BST1 HPGD HK3 SFT2D1 DNAJA2 FKBP15 MTIF3 CCR1 CTSH NTNG2 VAMP3 ADAM10 ANXA5 PIK3CD PSMA4 ACTR3 FAM204A WWP2 WDFY3 BTF3 IFIT1 CARD6 LAT2 ZC3HAV1 LYPLA1 TNFAIP3 PGD CALR BNIP2 PDLIM7 SH3BP5L CHI3L1 EIF4H ERICH1 HADHA SERPINB1 MT-ATP8 DUT FOSL2 S100P ITPRIP CTBS STK17B CAPZA2 COLGALT1 UBLCP1 CEBPZOS PIM3 TNIP1 SON FBXW2 CLINT1 TNPO3 IRF1 LEPROT TNFSF10 CCNDBP1 RPS4X SRSF11 ADM CXCL8 CTSB PRDX6 MTDH RPL35 CMTM7 PTMA RPS12 MARCKS RPS26 CRYBG1 CAPNS1 PRMT2 RPL27 HNRNPDL ERH RPS24 SLC16A3 GRK6 GRINA CAB39 RNF138 NBEAL2 SAMD9 SERPINB9 RPL18 CSDE1 ADIPOR1 ARHGDIB COX7A2L MTPN RHBDD2 EVI2A GNAI3 EZR MPO RPL32 ZNF438 TIMP2 PIM1 HERC5 NMI PLBD1 EIF4B DGAT2 TAGAP MAP1LC3B ANO10 PABPC1 IRAG2 CYP19A1 ANP32A ARHGDIA RGCC MAP2K6 CAT NCOA3 HCST SORT1 STXBP2 RAC2 FAM217B CXCL16 CAPZA1 GAS7 RBMS1 RPL10 WDR26 ACAA1 USB1 GAPDH EID1 MCTP1 PKM CNIH4 ATP6AP1 VPS9D1 RPL27A SMIM3 ZFAND6 PARP14 IL4R STOM CX3CR1 N4BP1 TIMP1 ADGRE1 RRBP1 RASA2 PDIA3 PPP2R3C UBE2L3 MLKL GBP1 SLC9A1 FCGR1A BRD2 METTL9 CARS2 MEF2A ALOX5AP BTK PHF21A F5 FOXN2 AZI2 CD59 ID2 FBRS RPL13A TLK1 CIDEB MSRB2 PGAM1 IER3 SORL1 COXFA4 PSMD13 PGAP6 RAB7A MTMR6 NACC1 TMEM167B PRTN3 PSME3 VIM RPLP0 NKG7 SIGLEC5 BMX RANBP9 TERF2IP RPS3A TRIM25 HIPK3 LMTK1 RPL13 SNX6 TINF2 SH3KBP1 MYD88 IQGAP1 RPS5 CCPG1 GPCPD1 DNAJC5 TASOR DIAPH1 GRAMD1A ATP5PB SNX18 FLOT1 PRKCD PRDM5 STK38 ARHGAP1 MANSC1 IFI6 P2RX1 UBE2I LTA4H SNX20 BLOC1S2 AGFG1 RGS19 ZMAT2 RPS29 TDRD9 NT5C3A SFPQ PGM2 TOMM7 ANPEP CDC73 SAMD9L SDHC RPS13 MFF DNAJC4 RPL9 MAPK1IP1L STX16 R3HDM4 IL17RA SYF2 SCP2 NBN CLTC PTPN1 PARP4 CDC37 TAF10 OTUD1 PIK3CG HERPUD1 S100A12 STK17A HNRNPA2B1 HNRNPUL1 ABHD13 AP3B2 DPYD RTN4 UBA1 ALOX5 GBA1 GNS CHMP2A VPS26A AIF1 ARHGAP15 MEGF9 LAMTOR5 LTB CREB5 PPP4R1 QPCT IFNGR1 TES BSG EIF4E3 RPS18 DDX6 YWHAE TMED5 WSB1 IRAK4 SNX10 GPAT3 SOCS3 UBXN2B PIAS1 GLIPR2 SPG21 TPD52L2 LIMS1 LILRA6 RSU1 CAMKK2 CEACAM8 PRR13 LIMD2 RPL37 CAPN1 PECR CCL4L2 FGFR1OP2 BLOC1S1 SELENOF ADGRG3 GPI MX1 IFITM1 SGK1 EWSR1 ATF6 ACAP2 EHD1 TFDP1 ADD1 EIF2AK1 ARL8B RIPOR2 ELANE ATP5MC3 ADAM8 RAD21 QSOX1 FAM8A1 TMX1 PSENEN PINK1 NPM1 RPS6KA3 TPM3 RPS15A HNRNPL PI3 ZFAND5 NCF4 VPS8 SIPA1L2 PACSIN2 CD74 RAB10 UBA3 OSBPL9 KDM2A PLEC USF2 COPA RAP2B KREMEN1 ZDHHC19 FKBP1A HMGN2 HEBP2 STX11 ATP6V1B2 LSP1 CMIP PYGL OSBPL11 DDX17 COTL1 CEBPA SBNO2 EAF1 UBL3 LCN2 USP10 HNRNPU CEACAM1 ELOVL5 BCAP31 SRF RNF141 FOSB KIF5B PTBP3 AMPD3 MAPK6 RNASE2 PLK3 MAPK14 STEAP4 AOAH ZC3H7A MCTP2 ALDH3B1 RPL6 NATD1 ENSA COX7C RSRC2 PDCD6IP SLC71A2 ATP6V0E1 GIT2 UBAP1 HES1 SLC25A40 BICD2 SLC43A2 FURIN NRDC SGTB CYP4F3 TOR1AIP2 SSH1 CAPZB MAP2K3 PPP1R12A CDC40 ITGB2 UBE2L6 GTF2I AZU1 SERF2 TSPO LILRA5 RPL38 RAB2A CMTM2 CST7 TDP2 ERO1A ANKRD34B MAPK8IP3 C19orf38 RAB6A XAF1 GTPBP2 DPY19L3 CUX1 ITGAX ZNF787 MNDA RPS19 ACSL1 SP100 RPL10A MBD4 EHBP1L1 ZYX IFNAR1 GALNT2 CCL3L1 PLCB2 NFE2 GCA MPP1 CSNK1A1 LST1 YWHAB NIN RFLNB VPS35 RPS21 APMAP RPS14 GBP5 IFIT2 RPL34 WAS CPEB4 TGFBR1 FBXL5 RUNX1 APOBEC3A MROH6 NACA MAP3K3
